Paper: PMC9229059
Gene lists read by software from the paper's tables and supplementary files (Rummagene). Names were converted to human gene symbols, whatever the organism studied; row order is not kept.

Column: molecules-27-03799.nxml--Gene
Caption: proteins or genes (nodes) and interactions (edges) and is shown in Figure 1 and **Table 1**  The results of the threshold parameter values of the phosphodiesterase type 5 enzyme network analysisPRKG1C00942NFATC1GNA11GNAI1PPP1R12ANPR1GUCY1A2KCNMB2ADRA1DPLCB1NOS3PIK3R6TRPC6CACNA1CMYL9ITPR1NPR2MRVI1RGS2RHOAROCK1C01245PPP3CAGATA4PLNRAF1MAP2K1SLC8A2ATP2B1AKT3C00533C00575PDE3APRKCEMYLK4CALML6IRS1INSRBDKRB2ADORA1GNA13C00027
Genes (38): GNA11, MYL9, ADRA1D, INSR, PLN, GNA13, GUCY1A2, MYLK4, CALML6, ATP2B1, RAF1, SLC8A2, CACNA1C, RHOA, ROCK1, PLCB1, NPR2, IRAG1, PRKCE, IRS1, AKT3, ITPR1, GNAI1, GATA4, RGS2, NOS3, MAP2K1, PPP3CA, PIK3R6, ADORA1, KCNMB2, PDE3A, NPR1, BDKRB2, TRPC6, NFATC1, PPP1R12A, PRKG1
